Paper: PMC5611727
Gene lists read by software from the paper's tables and supplementary files (Rummagene). Names were converted to human gene symbols, whatever the organism studied; row order is not kept.

Column: tp2017159a.nxml--Closest_protein_coding_gene_500_kb; tp2017159x1.docx-4-Closest_protein_coding_gene_within_500kb
Caption: **Table 1**  LD-independent SNPs with P-values smaller than 1.25 × 10−6KLF13EYA2LMCD1WWOXSLC13A3MEI4a, HTR1BMYOM1USP44—IGFBP7MPLKIPcOPA1ZMAT4CNDP1TOX3CAAP1C16orf62SLC35F4CACNB2CTHSEC14L5RBFOX1TBX4FRG1METTL4
Genes (22): CAAP1, CACNB2, CNDP1, CTH, EYA2, FRG1, IGFBP7, KLF13, LMCD1, METTL4, MYOM1, OPA1, RBFOX1, SEC14L5, SLC13A3, SLC35F4, TBX4, TOX3, USP44, VPS35L, WWOX, ZMAT4

Column: tp2017159x1.docx-6-Closest_protein_coding_gene_500kb
Caption: Click here for additional data file
Genes (17): CACNB2, CNBD1, ENC1, EPHA6, IGFBP7, KCNH1, METTL4, MPLKIP, NPAS2, NUP35, RBFOX1, SLC13A3, SLC35F4, TBX4, TOX3, VPS35L, WWOX

Column: tp2017159x1.docx-8-gene
Caption: Click here for additional data file
Genes (23): CACNB2, CNDP1, CTH, EYA2, FRG1, HTR1B, IGFBP7, KLF13, LMCD1, METTL4, MPLKIP, MYOM1, OPA1, RBFOX1, SEC14L5, SLC13A3, SLC35F4, TBX4, TOX3, USP44, VPS35L, WWOX, ZMAT4

Column: tp2017159x1.docx-9-Closest_protein_coding_gene_within_500kb
Caption: Click here for additional data file
Genes (18): CAAP1, CACNB2, CNDP1, CTH, EYA2, IGFBP7, KLF13, LMCD1, MYOM1, OPA1, SEC14L5, SLC13A3, SLC35F4, TOX3, USP44, VPS35L, WWOX, ZMAT4
